Paper: PMC12229778
Gene lists read by software from the paper's tables and supplementary files (Rummagene). Names were converted to human gene symbols, whatever the organism studied; row order is not kept.

Column: v1.xml-Table_1-Gene
Genes (27): AGRN, KCNN3, SLTM, POLQ, DLX3, SCN3A, HSP90AB1, PLA2G4A, UBR5, SOCS5, MVP, PRPF8, DDB1, SWAP70, ARFGEF3, DUSP23, ADCYAP1R1, BSX, BRPF1, EML6, FRMD4A, PDS5A, FBXW7, TJAP1, SDF2, MTHFD1, TLK2
